Paper: PMC12082741
Gene lists read by software from the paper's tables and supplementary files (Rummagene). Names were converted to human gene symbols, whatever the organism studied; row order is not kept.

Column: IRNF_A_2499905_SM2732.docx-0-GSE104948
Genes (50): ACOX2, ADRB2, BAX, BID, BTK, CASP1, CASP4, CCNA2, CDK1, CDKN3, CLEC4A, CYBA, DSP, ECT2, EZH2, GLRX2, HBEGF, HMOX1, HYAL1, IGF1, IL1B, KCNJ2, LGALS3, MANF, MAPT, MCTP1, MMP3, MYC, NCF4, NOD2, NR3C2, PC, PDK2, PDLIM4, PIK3CG, PLA2G4A, PLAU, PPARG, PRKCZ, PRR5L, PTPN6, RCAN1, RORA, SCO2, SLC1A3, SLPI, SPHK1, TOP2A, TREM2, TUBB3

Column: IRNF_A_2499905_SM2732.docx-0-GSE104948_1
Genes (32): ADA, ALOX5, AREG, BCL2A1, CCL2, CCL4, CD36, CD44, COL1A1, CXCL1, CXCL8, CXCR4, CYBB, FN1, IGFBP1, ITGAM, ITGB2, LYN, MELK, MICB, MMP1, MMP9, NCF2, OLR1, PLA2G7, RAC2, SERPINE1, SOD2, TIMP1, TLR2, TNFRSF1B, UCP2

Column: IRNF_A_2499905_SM2732.docx-0-GSE104954
Genes (50): ACAA1, ACOX2, ALAD, ALDH3A2, ALOX5, ANXA2, APOH, ASS1, CASP1, CCL5, CLU, CYBB, CYP2B6, CYP3A4, CYP3A7, CYP4A11, DLST, EGF, EPHX2, FABP1, FMO5, GSTA1, HADH, HDAC6, HLA-B, ITGB2, KL, KNG1, LCN2, LTF, MAPT, MYC, NCF2, NET1, PAH, PDK2, PLG, PXDN, RAC2, RORA, S100A9, SLPI, SOD2, STAT1, TIMP1, TNFSF10, VCAM1, VDR, VEGFA, VIM

Column: IRNF_A_2499905_SM2732.docx-0-GSE104954_1
Genes (38): ADAM9, AKR1B1, ANXA5, ARL6IP5, BCL2A1, CASP3, CASP4, CCL4, CD38, CD44, COL1A1, CXCL1, CXCR4, DNMT1, ECT2, FAS, FN1, GSTP1, HIF1A, HSP90B1, IRF1, ITGAM, LBR, LYN, ME1, MELK, MUC1, PDLIM1, PON2, SELL, SPP1, STK39, TGM2, TLR2, TOP2A, TPM1, TUBA1B, UCP2

Column: IRNF_A_2499905_SM2732.docx-1-GSE104948
Genes (9): CXCL1, IGF1, MICB, PDK2, PPARG, PRKCZ, RAC2, RCAN1, TIMP1

Column: IRNF_A_2499905_SM2732.docx-1-GSE104948_1
Genes (22): ADA, ADRB2, BAX, BID, CASP4, CCL4, CD36, CXCL1, CYBB, GLRX2, ITGB2, MANF, MAPT, MICB, NOD2, NR3C2, PPARG, PRKCZ, PRR5L, RAC2, SPHK1, TNFRSF1B

Column: IRNF_A_2499905_SM2732.docx-1-GSE104948_2
Genes (20): ADA, ALOX5, BTK, CASP1, CASP4, CD36, CD44, CYBB, GLRX2, ITGB2, MANF, MICB, NOD2, PDK2, PIK3CG, PRR5L, PTPN6, RAC2, SOD2, TIMP1

Column: IRNF_A_2499905_SM2732.docx-1-GSE104954
Genes (5): DLST, LTF, MAPT, TNFSF10, VEGFA

Column: IRNF_A_2499905_SM2732.docx-1-GSE104954_2
Genes (20): ACAA1, ANXA5, APOH, ASS1, CASP3, CYP3A4, CYP3A7, DLST, DNMT1, HDAC6, LTF, MAPT, PDK2, SOD2, SPP1, TGM2, TPM1, VCAM1, VDR, VEGFA
